Gene lists read by software from the paper's tables and supplementary files (Rummagene). Names were converted to human gene symbols, whatever the organism studied; row order is not kept.

Genes (17): AQP3, ARSF, BGN, CXCL8, KRT13, KRT71, KRT78, PI3, RHCG, S100A14, S100A16, S100A2, S100A8, SFN, SPINK5, SPRR3, TGM3
Column: or-43-01-0016.nxml--Name
Caption: in each group (Tables SVIII and SIX). The abundant ‘on-off’ genes are presented in **Table II**  Abundant ‘on-off’ genes in canine oral melanomaBGNCXCL8PI3KRT13KRT71S100A8ARSFTGM3AQP3S100A14SPRR3S100A2SFNRHCGSPINK5S100A16KRT78ENSCAFG00000031806ENSCAFG00000030258ENSCAFG00000023728ENSCAFG00000000471

Paper: PMC6908934
